Paper: PMC5351584
Source: Rummagene, which extracts columns of genes from supplementary tables. Genes are given as human symbols even where the study used another organism, and not in the table's order.

Column: oncotarget-08-5717-s002.docx-0-Symbol
Caption: PC cells, we investigated the alterations in mRNA levels for 93 well-characterized TIM molecules (**Table S1**)
Genes (47): IL1B, CTSL, FLT4, HMGB1, HTATIP2, FGFR4, COL4A2, MAP2K7, ALDH3A1, ITGA7, MAP2K4, MAP2K5, HRAS, HDAC1, IGFBP7, KYNU, KISS1, CCR7, CD44, CTSB, CTSD, ISG20, EREG, KLRC2, BIRC3, HGF, CXCR4, IL13RA2, CST7, JAG1, DRG1, CDH11, ITGB3, FLT1, CDH6, ID1, ADAMTS1, MCAM, CCN2, CASP8, KRAS, CTSK, CCNE2, CD82, CXCL12, LTBP1, CDH1

Column: oncotarget-08-5717-s002.docx-1-Symbol
Caption: PC cells, we investigated the alterations in mRNA levels for 93 well-characterized TIM molecules (**Table S1**)
Genes (46): NME1, PTEN, MMP3, TIMP1, MYC, SERPINE1, MMP9, SERPINB2, PLAUR, SYK, TIMP3, MTSS1, PDGFA, VEGFA, SMAD4, TIMP2, MET, RUNX1, SPP1, MTA2, NME4, MGAT5, SMAD2, NF2, SPARC, NEDD9, MMP7, MMP11, MMP13, TP53, NME5, SRC, SOX4, MMP2, TNC, MMP10, TFF1, SERPINB5, MMP1, METAP2, NME2, PAX5, TIMP4, TGFB1, MMP14, PTGS2
